Source: Rummagene, which extracts columns of genes from supplementary tables. Genes are given as human symbols even where the study used another organism, and not in the table's order.

Genes (5): CTSK, MMP2, MMP9, PTTG1, TIMP2
Column: Table_1.docx-0-Unnamed_0
Caption: The original contributions presented in the study are included in the article/**Supplementary Material**  Click here for additional data file

Paper: PMC9424993
